Source: Rummagene, which extracts columns of genes from supplementary tables. Genes are given as human symbols even where the study used another organism, and not in the table's order.

Genes (6): F2, CD1A, F5, ATP5PF, PRB3, F3
Column: Supplementary_file_1.pdf-1-Unnamed_1

Genes (5): CLIC1, GPANK1, MSH5, C6orf47, WHR1
Column: Supplementary_file_1.pdf-2-G3

Paper: PMC13646172
